Paper: PMC4222502
Gene lists read by software from the paper's tables and supplementary files (Rummagene). Names were converted to human gene symbols, whatever the organism studied; row order is not kept.

Column: 1471-2148-13-258-S1.xls-Chr_1-Gene
Caption: resolution limitations of FISH on condensed metaphase chromosomes to regions separated by more than **1**  Additional file 1Genes mapped to wallaby chromosomes, overgo sequences and the corresponding BACs  Click here for file
Genes (50): ACO1, ADRA1A, AEBP1, AQP8, ASB7, BAZ1A, BMP2, CAMP, CRIM1, CYLD, DHX38, DIO3, DLK1, FDFT1, FOXA2, GAPVD1, GNAS, HS3ST2, IGK, IL5, LPIN1, LSM14B, MINPP1, MYH11, NR5A1, NUDCD2, OGA, PDZD8, PLXNB1, PRKCD, PRNP, PTPN9, PUM3, R3HCC1, RAB27A, RAMP3, SCN2A, SENP8, SERPINA1, SETD3, SPTBN1, SUCLG1, TCERG1L, TGIF2, TMEM179, TSC1, UIMC1, VCP, WTIP, WWOX

Column: 1471-2148-13-258-S1.xls-Chr_2-Gene
Genes (70): ACOT11, ADGRL4, AIF1, AIP, ANXA11, APOM, ASB1, ATG16L1, BAG6, BET1L, C6orf47, CA4, CD7, CD81, CLDN15, COL11A2, COPS9, DDX52, DIPK1A, EIF4H, FCRL4, FOXD3, GNL1, HNF1B, IGF2, IGF2R, KHDRBS2, LRRC75A, LTA, LTB, MCCD1, MRPL23, MRPS10, MUC1, MUC2, MUC3A, MUC5B, MUC6, MXRA7, NCR3, NFKBIL1, NOL11, OVGP1, PDCD2, PECAM1, PGBD2, PGLYRP4, PIK3R5, POU5F1, PRRC2A, PSMB8, PSMB9, RNPEPL1, RORC, RUNX2, SENP2, SOST, SOX9, SSH2, ST6GALNAC2, ST6GALNAC5, TAP2, TBXT, TEX2, THEMIS, TNF, TPST1, TRIM39, TSSC4, USF1

Column: 1471-2148-13-258-S1.xls-Chr_3-Gene
Genes (69): ACO2, ADARB2, ADCY1, AHSP, ANLN, ARHGAP21, ARL4A, ASCL4, BLVRA, BMAL2, CACNA1C, CAPZA3, CDK6, CERK, CFTR, CHCHD4, CHL1, CLASP2, CTTNBP2, DCLRE1C, DMRT1, ECHDC3, ECPAS, ENTPD3, EVX1, FAM185A, FBLN2, FGL2, FZD1, GABBR2, GRAP2, GRB10, GXYLT1, HABP4, HNRNPM, IPO8, KCNJ12, KDELR2, LFNG, LUM, LYZ, MED9, MET, MIEF2, MINAR2, MRTFA, NAGA, NEUROD6, NINJ1, NME8, NMT2, NOL12, NT5C3A, PRDM6, PRPH, QPRT, RECK, RPS6, RTCB, SLC38A4, TAMALIN, TBX20, TES, TMEM243, TRB, UROC1, VIPR2, WDR48, XYLT1

Column: 1471-2148-13-258-S1.xls-Chr_4-Gene
Genes (35): AMH, ARMC1, ATXN1, CARD6, CDH12, CHFR, CLXN, CTNND2, DROSHA, GALNT1, IGL, IRX2, KCTD1, KDSR, MCTP1, MEF2C, MTRR, NCLN, NCOA2, NRN1, NSMAF, NWD1, OAS2, OCLN, OSBP2, SHARPIN, SLA, SMAD7, SPIRE1, SUDS3, TENT4A, TGIF1, TOX, TRAPPC8, TSHZ1

Column: 1471-2148-13-258-S1.xls-Chr_6-Gene
Genes (32): ABCA12, ARHGEF7, CBY2, CNOT11, CREG2, DAW1, DCUN1D1, EIF4G2, EPHA3, HPS3, HTR1F, KLHL1, MBNL2, MCF2L, MDH1B, NMD3, PCDH20, PCDH8, PHC3, PPFIBP2, RAPGEF2, REST, RIOX2, ROBO2, SCHIP1, SLAIN1, SLC1A2, SLITRK5, SNED1, TDO2, TGFBRAP1, TNIP2

Column: 1471-2148-13-258-S1.xls-Chr_7-Gene
Genes (15): CFI, CHGA, DAD1, GATM, NEIL3, NRXN3, PABPN1, PCM1, PDE5A, PDLIM3, RASSF6, TRA, TRD, TSHR, UCN

Column: 1471-2148-13-258-S1.xls-Chr_X-Gene
Genes (50): ACSL4, AFF2, AGTR2, AKAP4, AMMECR1, AMOT, AR, ARHGEF6, ATRX, CAPN6, CLIC2, DOCK11, DRP2, ELF4, ENOX2, F9, FMR1, FRMPD3, HEPH, HS6ST2, IL13RA1, IL1RAPL2, L1CAM, LHFPL1, LRCH2, NALF2, NHSL2, OGT, OPHN1, PGK1, PLP1, PSMD10, RBMX, RPS6KA6, SASH3, SLC25A14, SLITRK4, SRPX2, STAG2, STARD8, SYN1, TBC1D8B, TEX11, THOC2, TMEM164, TMLHE, TRPC5, UPF3B, WDR44, ZDHHC15
